Paper: PMC11837653 (part 2 of 3)
Source: Rummagene, which extracts columns of genes from supplementary tables. Genes are given as human symbols even where the study used another organism, and not in the table's order.

Column: 12967_2024_6051_MOESM13_ESM.xlsx-Sheet1-Unnamed_58
Genes (41): CLDN9, CLIP1, COX8A, CTSO, CYC1, CYP26A1, DARS1, DES, DIABLO, DLST, DSC2, EGF, EIF2AK2, EMP2, EMP3, ENDOD1, ENTPD7, EOMES, EPCAM, EPHB2, ERRFI1, ETS2, EXOSC8, FADS2, FAM162A, FDFT1, FGG, HDAC2, HLA-B, HSD3B7, HSPA9, HTR5A, ICA1, ITGB3, MKNK2, MPC2, MYL12A, NMI, PLAUR, PPT1, WDR43

Column: 12967_2024_6051_MOESM13_ESM.xlsx-Sheet1-Unnamed_59
Genes (41): CLIP2, CNN2, CPT1A, CTSS, CYP27A1, CYP4B1, DEGS1, DMD, DNAJA1, ECD, ECH1, EMP3, ENO2, EPB41, EPHA5, EPHX1, EREG, ESPL1, ETFB, ETFBKMT, ETS1, EZH2, F2RL1, FAS, FDXR, FHL2, FN1, HDDC2, HLA-DMA, HYOU1, ID1, IDE, IDH1, JUN, MPG, MYD88, NCOA4, NUB1, PLSCR1, RAB14, WDR74

Column: 12967_2024_6051_MOESM13_ESM.xlsx-Sheet1-Unnamed_60
Genes (41): CNTN1, CNTRL, CS, CTSV, CYP2C18, DBT, DMPK, DNAJC3, DYRK3, ECHS1, EFNA3, EPB42, EREG, ERO1A, ETV4, EWSR1, EXT1, F3, FABP5, FAP, FBXW7, FEN1, FGF16, FGL2, FKBP4, FURIN, GINS1, HDGF, HLA-DQA1, IARS1, IDH1, IDH2, IFT88, IGF1R, LEPR, MRPL40, NCK1, NDRG1, OAS1, PMVK, RAB22A

Column: 12967_2024_6051_MOESM13_ESM.xlsx-Sheet1-Unnamed_61
Genes (39): CNTROB, COL16A1, CXCL1, CYB5A, CYP2E1, DDT, DNM1L, DTNA, ECI1, EGFR, EPOR, ETS1, EXO1, F2RL2, F3, FARP1, FAS, FDXR, FGF18, FGF22, FJX1, FKBP2, FKBP5, FYN, GINS3, HLA-DRB1, HNRNPA1, IDH2, IDI1, IFIT1, IGFBP5, IL12RB2, LTB, NCBP2, NFKBIB, NGLY1, OASL, PNRC1, RAB2A

Column: 12967_2024_6051_MOESM13_ESM.xlsx-Sheet1-Unnamed_62
Genes (41): COL17A1, CSNK1D, CYB5R3, CYP2J2, DECR1, DGKG, DPYD, ECI2, EFS, EGLN3, EIF3A, ERMAP, ETV1, EZH2, FAH, FAM162A, FBLN1, FDFT1, FFAR2, FGF13, FGFR3, FKBP4, FLNB, FOS, G6PD, GDA, GINS4, HLA-G, HNRNPA2B1, IDI1, IGFBP1, IL13RA2, INPP4B, ISOC1, LTBR, NELFB, NGF, NKX3-1, OGFR, PPARG, RAB5A

Column: 12967_2024_6051_MOESM13_ESM.xlsx-Sheet1-Unnamed_63
Genes (40): COL9A1, CTTN, CYC1, CYP2S1, DGAT1, DGKH, EBP, EHHADH, EIF3D, EIF4A2, ELF3, ETV4, EZH1, FANCC, FBLN2, FBP1, FGFR3, FGGY, FGL2, FMO1, FOS, FOSB, FPR1, GAPDH, GNB2, GSPT1, HNRNPA3, ICAM1, IMP3, INSIG1, IP6K1, ISOC1, KLF1, MAP3K8, NELFCD, NOD1, PA2G4, PARP12, RAB9A, S100A11

Column: 12967_2024_6051_MOESM13_ESM.xlsx-Sheet1-Unnamed_64
Genes (40): CRAT, CYCS, CYP4F2, CYTH2, DHCR7, DOCK10, EGR3, EIF3J, ELOVL5, ENO1, ENO3, ETV5, FBLN5, FBXO34, FBXO5, FKBP4, FLT3LG, FOS, FOSL1, FOXC1, FOXO3, FSHB, FZD5, GBE1, GNG12, H2AX, HNRNPC, IDO1, IRS1, ITGB1BP1, JAM3, KDELR3, LCK, MYD88, NELFE, PAK4, PARP14, PDLIM5, RER1, SC5D

Column: 12967_2024_6051_MOESM13_ESM.xlsx-Sheet1-Unnamed_65
Genes (39): CRB3, DCXR, DECR1, DHRS7, DLG1, DOCK4, EIF4G3, EMP1, ENO2, EPHB3, EVI5, FBN1, FBXO7, FKBP5, FOSB, FOSL2, FOXN3, FRK, FUCA1, FURIN, GABBR1, GAMT, GCLC, GP1BA, H2AZ1, HNRNPD, IFI27, ITGB3, KHSRP, KIF2C, LIPE, LONP2, NFX1, OSMR, PARP9, PDK1, PGM3, RPS6KA3, SCD

Column: 12967_2024_6051_MOESM13_ESM.xlsx-Sheet1-Unnamed_66
Genes (41): CTNNA1, DDAH2, DHRS7B, DLAT, DLGAP5, DOCK9, EIF5A, ENO2, ENO3, ERBB3, ERO1A, F13A1, FBN2, FBXO9, FLNB, FOXO3, FURIN, FUT4, G3BP1, GAB2, GABARAPL1, GADD45A, GCH1, GDNF, GGA2, GP9, HELLS, HNRNPR, IFI30, KALRN, KIF5B, LDHC, LONP2, MLYCD, NME1, PDGFC, PFN1, PIAS1, PLSCR1, SCAMP1, SEMA3B

Column: 12967_2024_6051_MOESM13_ESM.xlsx-Sheet1-Unnamed_67
Genes (41): CTNND1, DDC, DLAT, DLD, DOCK2, DPP4, ELANE, EPHX1, ERBB2, EXT1, F2RL1, FABP3, FECH, FERMT2, FOS, G0S2, GAA, GADD45B, GAL, GFRA1, GINS2, GLA, GLS2, GNA15, GP1BA, GSN, HMGA1, HNRNPU, IFI35, KCNMA1, LPIN1, LSM1, MLYCD, MSH2, NME3, PF4, PIK3R3, PLPP1, PNPT1, SCAMP3, SQLE

Column: 12967_2024_6051_MOESM13_ESM.xlsx-Sheet1-Unnamed_68
Genes (41): CX3CL1, DDT, DLD, DLST, DOCK4, DUSP5, ELF4, ERBB3, ERP29, EXT2, FBXO4, FDPS, FGF2, FN3K, FOXC1, GADD45A, GALK1, GALM, GCH1, GJA1, GLRX, GM2A, GNAI3, GP2, GSPT1, HMGB2, HMGCS2, HPRT1, IFI44, KIT, LSM4, MAP7, MVP, NEDD4, NME4, PIK3R5, PIKFYVE, PMEPA1, PROCR, SCRN1, SREBF2

Column: 12967_2024_6051_MOESM13_ESM.xlsx-Sheet1-Unnamed_69
Genes (40): DHPS, DHX16, DNAJB9, DST, DUSP6, ECH1, EREG, ETFDH, FAM162A, FCER1G, FGF2, FLNA, FOXJ2, FRK, GADD45B, GAPDH, GATA1, GGH, GLA, GMPS, GP1BA, GPR19, GPX2, H2AX, HMGB3, HNF4A, HSP90AB1, IFI44L, LAMC1, MAST2, MTHFD2, NPC1, NPR2, NR1I2, PIM1, PIN1, PSMA3, PTK2B, SEC22B, STARD4

Column: 12967_2024_6051_MOESM13_ESM.xlsx-Sheet1-Unnamed_70
Genes (41): DHRS1, DLG1, DNAJC15, DYNC1H1, DYRK2, ECHS1, ETF1, ETS1, FABP1, FBP2, FGF9, FHL1, FMOD, FOXO3, GAL, GAPDHS, GBP4, GCH1, GLS, GOT1, GPC3, GPR3, GREB1, H1-2, H2AZ1, HMMR, HPN, HSPD1, IFIH1, LDLR, MEP1B, MTREX, NR0B2, NT5C, NUDT19, PITX2, PLA2G2A, PSMB8, PTPN21, SEC24D, STX5

Column: 12967_2024_6051_MOESM13_ESM.xlsx-Sheet1-Unnamed_71
Genes (40): DHRS7, DMP1, DRAM2, DYNLL2, ECI1, EHD1, F2, FABP2, FKBP1B, FKBP4, FLT4, FN1, FTCD, GALE, GBE1, GEM, GLIPR2, GPI, GPR132, GPRC5C, GPX3, H2AC25, H2AZ2, HES1, HNRNPD, HRG, HSPE1, IFIT1, LPAR1, MLF1, NABP1, NR1H4, NT5C3A, PABPC1, PLA2G12A, PSMB9, PTPN1, RAB4A, SEC31A, TM7SF2

Column: 12967_2024_6051_MOESM13_ESM.xlsx-Sheet1-Unnamed_72
Genes (39): DSC1, ECH1, ECT2, ERAP2, ETFA, F2R, FASN, FLII, FOXC2, FUCA1, FUT8, GAPVD1, GCK, GFPT2, GFUS, GPR183, GPR65, GRID2, GRINA, GSK3B, H2AJ, H2BC12, HR, HTRA1, HUS1, IARS1, IFIT2, LTBP1, MLLT10, NFYA, NR1I2, NUDT21, PEX11A, PLCB1, PSME1, PTPN11, RPS6KA3, SGMS1, TMEM97

Column: 12967_2024_6051_MOESM13_ESM.xlsx-Sheet1-Unnamed_73
Genes (40): DSC3, ECHS1, ELOVL5, EPB41, ETFB, F10, FAS, FH, FOXO4, FSTL1, G0S2, G6PD, GATA1, GCNT2, GINS2, GPR183, GPR83, GRPEL1, GSR, GTF3C5, HAS2, HBEGF, HIF1A, HSPB8, IFIT3, IFRD1, ILF3, ISCU, MAGI2, MTNR1A, NFYB, NR3C2, NUDT9, PEX11B, PLCG1, PSME2, PTPN2, RRP12, SH3GL2, TNFRSF12A

Column: 12967_2024_6051_MOESM13_ESM.xlsx-Sheet1-Unnamed_74
Genes (39): EGFR, ELMOD3, ENPEP, EPB41L2, ETFDH, F2, FASLG, FMO1, FST, FSTL3, GABRA3, GAL3ST1, GCLC, GJB3, GLRX, GPX4, GTF2H1, H2AX, HBEGF, HDAC3, HIRA, HNF1A, IFITM2, IGF1R, ILF2, ING3, ITGA2, MAP1B, MTOR, NHP2, NUDT12, PCNA, PEX13, PPP1CA, REG1A, RIPK2, SAT1, SNAP23, TP53INP1

Column: 12967_2024_6051_MOESM13_ESM.xlsx-Sheet1-Unnamed_75
Genes (41): ELOVL6, ENTPD5, EPB41L2, ESPL1, F3, FCGR2B, FDX1, FDXR, FUCA1, FXYD1, G0S2, GADD45G, GALE, GCLM, GLA, GPC1, GSTO1, HES1, HEXIM1, HIF1A, HK2, HLA-F, HMGA1, HSD11B2, IFITM3, IGFBP4, IMPDH2, IPO7, ITGB3, MAP2K5, NAA11, NOLC1, OPTN, PDE4B, PEX14, PPP2R1B, RNF31, SCD, SNX2, SOCS1, TRIB3

Column: 12967_2024_6051_MOESM13_ESM.xlsx-Sheet1-Unnamed_76
Genes (40): ENPP2, EPHA2, EVL, EZR, F5, FEZ1, FGR, FH, FZD8, GAA, GABARAPL1, GALK1, GALNT3, GDE1, GPC3, GPER1, GUCY1B1, HINT1, HMBS, HMGB3, HMOX1, HPN, HTR1B, ICAM1, IFNAR2, IL17RB, ITIH1, JPT1, KARS1, MAPK14, NCAPH, NOP14, PAOX, PDE6G, PEX2, PRKAA2, RSAD2, SEC24D, SOCS3, SOD1

Column: 12967_2024_6051_MOESM13_ESM.xlsx-Sheet1-Unnamed_77
Genes (39): EPHX1, EPHX2, EXOC4, F7, FARP1, FLNA, FXN, GABARAPL2, GAD2, GADD45A, GALK2, GFPT2, GLRX5, GPC4, HIPK2, HMGCR, HMGCS2, HMGN2, HMOX1, HNRNPU, HRH1, HTR1D, ICOSLG, IL10RA, IL6ST, KIF18B, KLF7, KPNA2, MET, NEFH, NOP56, PECR, PEX5, PNP, PRKAG1, RTP4, SELENOP, SSPN, STAM2

Column: 12967_2024_6051_MOESM13_ESM.xlsx-Sheet1-Unnamed_78
Genes (37): ESR1, ESRRA, F8, FBN1, FBXO5, FYB1, GADD45B, GAPDHS, GLRX, GLUD1, GMPS, GPI, HK2, HMGCS1, HMMR, HOMER2, HRAS, HSPA13, ICAM1, ID2, IDUA, IL15, INHBB, KIF22, KLK8, KPNB1, MGLL, NEK2, NPM1, PEX1, PEX6, POLA1, PRKAR2A, SAMD9, SGK1, STAM, STAT1

Column: 12967_2024_6051_MOESM13_ESM.xlsx-Sheet1-Unnamed_79
Genes (39): ESYT1, ETFDH, FCER1G, FGD4, FLNC, GALNT1, GAS1, GCDH, GCH1, GCLC, GJA5, GNG11, GOT2, GRHPR, GYPA, HNRNPD, HOPX, HPRT1, HSPA2, HSPA4L, ICAM4, IER2, IFI44L, IL15RA, INPP5F, KIF2C, KLKB1, LDHA, MGMT, NF2, PAIP1, PEX11A, POLA2, PRDX1, PRKCB, SAMD9L, SLC26A2, STAT2, STX12

Column: 12967_2024_6051_MOESM13_ESM.xlsx-Sheet1-Unnamed_80
Genes (39): ETFB, ETS2, FCN1, FGD6, FSCN1, GBP2, GEM, GFPT1, GLUL, GNA15, GNAO1, GPI, GPNMB, GYPB, GYS1, HNRNPU, HR, HSP90B1, HTR7, HUWE1, ICOSLG, IER3, IFNG, IL18BP, ISG20L2, KIF4A, LAMP2, LSM2, MIOS, NOS1, PARN, PEX11G, POLB, PRDX5, PTEN, SELL, SLC38A2, STAT3, STX16

Column: 12967_2024_6051_MOESM13_ESM.xlsx-Sheet1-Unnamed_81
Genes (39): F10, FABP4, FDX1, FLNA, FYB1, GCNT1, GFUS, GJA1, GPD1, GPRC5B, GPX1, GPX3, GPX4, GYPC, HAS1, HOXC10, HSPA4, HSPA4L, HYAL2, HYCC2, IER5, IFITM1, IGFBP2, IL2RB, ITPK1, KPNA2, LEFTY2, LSM7, MMP16, NPHP1, PDIA5, PEX12, POLD1, PTPN11, RDH11, SLC25A28, SMS, STX7, TGFB1

Column: 12967_2024_6051_MOESM13_ESM.xlsx-Sheet1-Unnamed_82
Genes (40): F11, FAH, FLNB, FN1, GAMT, GLCE, GLIPR1, GLMN, GPD2, GPX3, GRPEL1, GSN, GUCY1A1, GYPE, HDLBP, HSPA5, HSPA8, HSPB8, ICAM1, ICOS, IFI30, IFIH1, IFNAR1, IL12B, IL4R, JAK2, LBR, LGMN, MAD2L1, MRPS31, NPY5R, PDIA6, PEX13, POLD3, RAC1, RETSAT, SORD, SP110, TLR2, TMED10

Column: 12967_2024_6051_MOESM13_ESM.xlsx-Sheet1-Unnamed_83
Genes (40): FABP1, FSCN1, FYN, FZD4, GLRX, GNAI1, GPC1, GPR65, GPX4, GRHPR, GYPC, H1-0, HADHA, HBEGF, HEXA, HSPA9, HUS1, ID2, IFIT2, IFITM3, IFNGR2, IGFBP2, IL1A, IL5, IL6, KAZN, LIG1, LRP1, MCM2, MT1E, OAZ3, PEX16, POLD4, POP4, RAF1, RXRG, SPCS3, STAT2, TMED2, TNF

Column: 12967_2024_6051_MOESM13_ESM.xlsx-Sheet1-Unnamed_84
Genes (40): FAH, G3BP2, GATA3, GEMIN4, GMPPA, GNAI2, GPX7, GSN, GSTZ1, GZMA, H2BC3, H4C3, HADHB, HDAC5, HK1, HSPD1, IDH2, IFNGR1, IFNGR2, IL10, IL6, IL7, ILF3, INHBB, INSL5, KCNK15, LMNB1, LTA4H, MCM4, MTA1, ODF1, PEX19, POLE4, PREB, RALB, SCGB1A1, SPDEF, TAP1, TMX1, TNFRSF12A

Column: 12967_2024_6051_MOESM13_ESM.xlsx-Sheet1-Unnamed_85
Genes (40): FAS, GADD45A, GCA, GMPPB, GRB7, GREM1, GSN, GSR, GZMB, H2AZ1, HAGH, HBEGF, HCCS, HK2, HRC, HSPE1, IGF1R, IGFBP4, IL10RA, IL12B, IL6ST, INCENP, IP6K2, IRF1, IRS4, KCNK5, LUC7L3, MAFF, MCM5, MYC, PACRG, PEX26, POLH, PSAT1, RIPK1, SCP2, SRF, TDRD7, TNFRSF1A, TOM1L1

Column: 12967_2024_6051_MOESM13_ESM.xlsx-Sheet1-Unnamed_86
Genes (40): FBLN1, GBE1, GMFB, GNE, GSTM1, GTF2F1, HADH, HBB, HCLS1, HDAC6, HDAC9, HMOX1, HSD17B10, HSPB2, HTRA1, IDH1, IGF2R, IGSF1, IL12B, IL15RA, IRAG2, IRF1, IRF2, ITGB1BP2, JPT1, KDM4B, LYAR, MASP2, MCM6, NEK7, PAPOLB, PEX6, POLL, RIT1, RPS14, SEMA3C, SRP19, TENT5A, TNFRSF1B, TPD52

Column: 12967_2024_6051_MOESM13_ESM.xlsx-Sheet1-Unnamed_87
Genes (39): FBP1, GHITM, GNAI2, GNPDA1, GUCY2D, HADH, HADHB, HDAC9, HKDC1, HOOK3, HOXB9, HSPA9, HSPB8, ID2, IDI1, IKZF2, IL15, IL17RB, IL18, IRAK1, IRF4, ITIH3, JUNB, KATNA1, KLF10, MAD2L1, MBL2, MCM7, NFIB, PARP2, PEX7, POLR1C, RPS6KA1, RRP9, SERPINA6, STEAP4, TMEM140, TNFRSF21, TSG101

Column: 12967_2024_6051_MOESM13_ESM.xlsx-Sheet1-Unnamed_88
Genes (40): FETUB, GNAI3, GOT1, GPAM, H1-0, HAO2, HBD, HIF1A, HOXD11, HRAS, HS3ST1, HTRA2, IFI30, IFRD1, IGFBP2, IKZF4, IL15RA, IL1A, IL6ST, INCENP, IRF5, ISCU, KCND1, KCNH2, KIF11, KLF4, MCM2, MEP1A, MRPL23, NFKB1, PCSK1N, PFKM, POLR1D, RPS6KA3, SDAD1, SIAH1, STK39, TRAFD1, TSPAN8, TYK2

Column: 12967_2024_6051_MOESM13_ESM.xlsx-Sheet1-Unnamed_89
Genes (39): FMO1, GNB2, GOT2, GPAT4, HBQ1, HCCS, HGF, HLA-A, HSD11B1, HSPA5, ICAM1, IDH1, IFRD1, IGF1, IGFBP3, IL10, IL18, IL1B, IMPA2, IRF7, ITGB4, ITSN1, KCNE2, KIF15, KLHDC3, KLK10, MCM3, MMP1, MRPL9, NIPBL, PCSK4, PHYH, POLR1H, RPTOR, SEC11A, SLC23A2, TARP, TRIM14, USO1

Column: 12967_2024_6051_MOESM13_ESM.xlsx-Sheet1-Unnamed_90
Genes (39): FMO3, GNB4, GPC1, GPD2, HBZ, HIBCH, HLA-DMA, HMGB2, ICAM2, ID2, IDH2, IDS, IGFBP3, IGFBP4, IGFBP5, IL10RA, IL18R1, IL23A, IRF8, ISG20, JAG2, KATNA1, KCNMB1, KIF20B, KRT13, LHX2, MCM4, MMP10, MRPS18B, NOTCH2, PDHA2, PIPOX, POLR2A, SEC31A, SFN, SLC25A17, TMEM50A, TRIM21, VAMP3

Column: 12967_2024_6051_MOESM13_ESM.xlsx-Sheet1-Unnamed_91
Genes (39): G6PC1, GNG2, GPC3, GPHN, HDGF, HLA-DMB, HMGCL, HMOX1, ICAM4, IDH3A, IER3, IGF2, IGFBP7, IL13, IL15, IL18RAP, IL6, IMMT, IRF9, ITPK1, JUN, KATNB1, KCNN1, KIF22, KRT15, LYN, MCM5, MMP11, MYC, NR1D2, PEBP1, PNPLA8, POLR2C, SERP1, SLA, SLC25A19, TMPRSS2, TRIM25, VAMP4

Column: 12967_2024_6051_MOESM13_ESM.xlsx-Sheet1-Unnamed_92
Genes (39): GABARAPL1, GNGT2, GPC4, GPX3, HEBP1, HLA-DOA, HMGCS1, HSPB1, ICAM5, IDH3B, IGFBP1, IGFBP3, IL18R1, IL1A, IL32, IL6ST, INSIG1, ISG15, ITGA7, JAK1, KCNQ2, KIF11, KIF13B, KIF23, KRT18, MAOA, MCM6, MMP14, NAP1L1, NR3C1, PGK2, POLR2D, PRDX5, SHC1, SLC25A4, SLC2A1, TNFAIP8, TRIM26, VAMP7

Column: 12967_2024_6051_MOESM13_ESM.xlsx-Sheet1-Unnamed_93
Genes (39): GAD1, GP1BA, GPR87, GPX4, HLA-DOB, HMBS, HMGCS2, IDH3G, IER3, IGFBP3, IKBKG, IKZF1, IL1B, IL1R2, IL6, IL7R, ISG20, ITGB1, ITGB2, JAK2, KIF15, KIF2C, KLF4, KLHDC8A, KRT19, MAPK8IP2, MCM7, MMP15, NCBP1, NRP1, PGS1, POLR2E, PXMP2, SKIC3, SLC27A2, SMAD2, TPD52, TRIM5, VPS45

Column: 12967_2024_6051_MOESM13_ESM.xlsx-Sheet1-Unnamed_94
Genes (38): GART, GP9, GRPEL1, GUSB, HLA-DQA1, HPGD, HTATIP2, IFITM3, IL10RA, IL1R1, IL33R, IL6, IMMT, INHBA, INPPL1, ISOC1, ITGB4, KCNK5, KIF1B, KIF4A, KLK7, KLK8, KRT8, LDHA, MARK2, MELK, MMP2, NCBP2, PDGFRB, PHF7, POLR2F, RBP1, SLC1A4, SLC35B2, SQSTM1, TSC22D1, TXNIP, VPS4B

Column: 12967_2024_6051_MOESM13_ESM.xlsx-Sheet1-Unnamed_95
Genes (39): GCH1, GPD2, GYS1, HACL2, HADH, HLA-DRA, HSD17B10, HTRA2, IFNB1, IL1B, IL2RA, IL2RB, INSIG1, IRF1, ISCA1, ITGA2, ITGB5, ITGB7, KIF20A, KIF20B, KIF5B, KLK8, KRT17, LAD1, LDLR, MGAT1, MKI67, MMP3, NDUFAB1, PDLIM5, PHKG2, POLR2G, RETSAT, SLC30A5, SMARCC1, STAT2, UAP1, UBA7, YIPF6

Column: 12967_2024_6051_MOESM13_ESM.xlsx-Sheet1-Unnamed_96
Genes (39): GCKR, GRB2, GYS2, HIBCH, HLA-E, HSD17B11, ICAM4, IFNGR1, IL2RB, IL36R, IL4R, INHA, IRS1, IRS2, ISCU, ITGA5, JAK2, KCNH1, KIF22, KLF4, KMT2D, KMT5A, LDHB, LGMN, LRIG1, MLH1, MMP14, MMP7, NHP2, PEX14, PIAS2, POLR2H, RXRA, SLC7A5, SOD1, TBK1, UBE2I, UBE2L6, YKT6

Column: 12967_2024_6051_MOESM13_ESM.xlsx-Sheet1-Unnamed_97
Genes (39): GCLC, GZMA, HAX1, HLA-G, HSD17B4, HSPB8, IGF2R, IGSF3, IL2RG, IL3RA, IL6, IRS2, ITGA10, ITGAV, JAG1, KCNH2, KIF23, KLK10, KLRK1, KNL1, KRT1, LDHA, LIF, LTA4H, MAPT, MMP8, MMS22L, MRPL23, NME1, PHF3, POLR2I, POMC, RXRG, SOD2, SPCS1, THEM4, UBE2J1, USP18, ZW10

Column: 12967_2024_6051_MOESM13_ESM.xlsx-Sheet1-Unnamed_98
Genes (38): GCNT2, GZMB, HDLBP, HSD17B7, ICAM1, IDH1, IGFBP6, IL33, IL4R, IL7R, ISCA1, ISG20, ITGA2, ITGB1, JUN, KIF2C, KIFC3, KLK11, KPNA2, KRT13, LAP3, LDHB, M6PR, MAPKAPK3, MAST4, MMP9, MRE11, MSX1, NOLC1, PIAS3, POLR2J, PRKAR2A, SCP2, SPCS3, STS, TIAM1, VAPA, WARS1

Column: 12967_2024_6051_MOESM13_ESM.xlsx-Sheet1-Unnamed_99
Genes (37): GNMT, GZMK, HK2, HSDL2, ICOSLG, IDH3A, IL18, IL7R, INHBA, IRF4, ITGA3, ITGB3, JMJD6, JUNB, KAT2B, KIF3B, KLF5, KPNB1, KRT13, KRT15, LATS2, LRPPRC, MAP2K3, MDM2, MED13L, MSH2, MSRB2, NAT1, NOP16, PIK3CD, POLR2K, PRM2, SERPINA6, SRPRA, SULT2B1, TNFRSF1A, XRCC5

Column: 12967_2024_6051_MOESM13_ESM.xlsx-Sheet1-Unnamed_100
Genes (37): GSR, HMMR, HNF4A, HSP90AA1, IDH3G, IFNAR2, IL1A, INHBA, IRAK2, IRF6, ITGA9, ITGB5, JUN, KDM6B, KDM7A, KIF3C, KRT19, KRT4, LAMA2, LBR, LCP2, MAOB, MCM2, MED24, MKNK2, MST1, MTHFD2, NFKBIA, NOP56, PIK3R3, POLR3C, PSMG1, SLC67A1, SRPRB, TOP2A, TRAF2, XRCC6

Column: 12967_2024_6051_MOESM13_ESM.xlsx-Sheet1-Unnamed_101
Genes (36): GSS, HOMER1, HPCAL4, HSPH1, IFNG, IFNGR1, IL1B, IRF1, IRF8, ITGB1, JUN, KDELR3, KEL, KIF4A, KLF10, KRT5, LAMC2, LARGE1, LGALS3BP, LIG3, MCM4, MDH1, MICB, MXD1, MXD3, NKX2-5, NPM1, OLR1, PLCB4, POLR3GL, RAD17, SLC23A1, SSR1, TRIB3, TSPO, ZBTB10

Column: 12967_2024_6051_MOESM13_ESM.xlsx-Sheet1-Unnamed_102
Genes (37): GSTA3, HS2ST1, HSPA1A, IDH1, IFNGR1, IL6, IMMT, IRF7, ITGA2, ITGA6, ITGB4, KDM3A, KHNYN, KIF5B, KLF2, LAMA1, LARGE1, LDB3, LFNG, LMNB1, LY6E, MDH2, ME1, MINDY1, MXD4, MYBL2, NPTX2, ODC1, P2RY1, PLPP3, POM121, RFC4, SLC23A2, STC2, TSC2, TTR, ZMIZ1

Column: 12967_2024_6051_MOESM13_ESM.xlsx-Sheet1-Unnamed_103
Genes (36): GSTM4, HS6ST2, HSPA5, IDH3B, IFNGR2, IRF1, ITGA5, ITGA7, ITGAE, ITGB2, JAM3, KIF5A, KIFAP3, KLF1, KLF4, LAMA2, LGALS7, LLGL2, LPIN1, LYSMD2, MAD2L1, MFN2, MLLT11, MLPH, MYC, NDRG1, NPTXR, ORC2, PDGFB, PMP22, PRIM1, RPL39L, SLC27A2, TARS1, UBE2D3, UGT2B17

Column: 12967_2024_6051_MOESM13_ESM.xlsx-Sheet1-Unnamed_104
Genes (35): GSTO1, HSPA5, IDH3G, IGSF6, IL6, ISG20, ITGAV, ITGB3, ITGBL1, ITIH5, JUP, KLC1, KLF3, KLF6, LAMA3, LSP1, LSR, LYPD3, MAP3K20, MARCHF1, MGST3, MPPED2, MTHFD2, NAA38, NHLH2, NR4A1, PA2G4, PECAM1, PPARG, RAD51, SCG3, SLC27A5, TATDN2, UBE2N, VPS4B

Column: 12967_2024_6051_MOESM13_ESM.xlsx-Sheet1-Unnamed_105
Genes (36): GSTT2, IDH1, IDI1, IKBKB, IRF1, ITGB8, ITIH5, ITSN1, JUN, JUP, KCNH2, KLF7, KLF9, KNTC1, LAMC1, LAMP2, LTF, MACROH2A2, MAPK12, MAPK14, MPC1, MREG, MT2A, MTHFD2L, NAP1L1, NINJ1, NTRK3, PABPC1, PEF1, PRDM2, RAD52, SCG5, SLC29A1, TSPYL2, VAV3, YWHAH

Column: 12967_2024_6051_MOESM13_ESM.xlsx-Sheet1-Unnamed_106
Genes (35): HACL1, IDUA, IL10, IL4I1, IRF2, JAGN1, KCNA3, KCNN4, KLF6, KLHL24, KPTN, KRT18, KRT31, KYNU, LAMC2, LMO2, MAGIX, MAPK13, MAPRE3, MARCKS, MRPL11, MSMB, MTHFD2, NAMPT, NASP, NOL8, NUP58, PABPC4, PF4, PRKAR2B, RAE1, SEPTIN4, SLC35B2, TUBB2A, YWHAB

Column: 12967_2024_6051_MOESM13_ESM.xlsx-Sheet1-Unnamed_107
Genes (34): HES6, IER3, IL11, INMT, IRF7, KCNJ2, KIF5C, LALBA, LAMA3, LAMA4, LAMB3, LATS1, LCLAT1, LEF1, LGALS1, LPIN2, MAPT, MAST3, MB, MCM2, MRPL15, MUC1, MVP, NBN, NFIL3, NOTCH1, NXF1, PCBP1, PLAT, PRKCA, RALA, SHE, SLCO1A2, VEGFA

Column: 12967_2024_6051_MOESM13_ESM.xlsx-Sheet1-Unnamed_108
Genes (34): HGFAC, IGFBP3, IL12A, ITGAM, KCNMB2, KLF4, KMT5A, LAMB3, LARGE1, LDLR, LEP, LGALS3, LIF, LLGL1, LOX, LRP10, MCM3, MDK, MEF2A, MEFV, MRPL34, MX1, MYB, NCAPD2, NFKBIB, NUDT15, OLFM1, PCNA, PLAU, PRKCE, RBX1, SIRT1, SOAT2, WFS1

Column: 12967_2024_6051_MOESM13_ESM.xlsx-Sheet1-Unnamed_109
Genes (33): HMOX1, IL12B, IL13RA1, ITIH1, KIF1B, LAMC2, LAPTM5, LDHA, LIF, LIFR, LMNA, LMNB1, LOXL1, LRIG1, MAP2K3, MCM5, MEF2C, MEST, MFSD6, MRPL35, MX2, MYBBP1A, NFYC, NME1, NUPR1, ONECUT1, PGK1, PLEK, PTEN, REV3L, SLC12A2, SOD1, WIPI1

Column: 12967_2024_6051_MOESM13_ESM.xlsx-Sheet1-Unnamed_110
Genes (34): HNF4A, IL12RB1, IRS2, JAK2, KLF6, LAT2, LAYN, LDHC, LGALS1, LIPE, LITAF, LOXL2, LRPPRC, LRRC8C, LUM, MARCHF2, MCM6, MEF2D, METTL3, MRPS11, MSH5, MYBL1, MYD88, NHERF1, NOLC1, OSGIN1, PARP2, PHB1, PLG, PTGFR, RFC2, SLC2A5, SULT1B1, XBP1

Column: 12967_2024_6051_MOESM13_ESM.xlsx-Sheet1-Unnamed_111
Genes (34): HPRT1, IL13, ISG20, KCNIP2, LAMP3, LCP1, LDLRAP1, LOX, LPCAT3, LRP1, LTB, LTC4S, MADD, MAFF, MAP1S, MARCHF8, MEIS1, MICB, MRAS, MRPS12, MTHFR, MYC, NAMPT, NIBAN1, NOP56, PCNA, PDAP1, PHB2, PREP, PTPN21, RFC3, SNAP91, SULT2B1, XPOT

Column: 12967_2024_6051_MOESM13_ESM.xlsx-Sheet1-Unnamed_112
Genes (34): HRG, IL15, KCNIP3, KDELR3, LCK, LIF, LIMA1, LPL, LRRC15, LXN, MAFF, MAOA, MAP2K3, MAP3K11, MARK3, MCL1, MEIS2, MOCS2, MRPS15, MX1, MYBPC3, MYOF, NCOA3, NMT1, NUDT21, PDGFA, PDLIM3, POLD2, PROC, PTPRM, RFC4, SPATA6, TFCP2L1, YIF1A

Column: 12967_2024_6051_MOESM13_ESM.xlsx-Sheet1-Unnamed_113
Genes (33): HSD11B1, IL16, KIF20A, KIF2A, LCP2, LTC4S, LUM, LY96, MADCAM1, MAFF, MAP3K8, MAPRE1, MBOAT2, MCEE, MGMT, MKI67, MRPS22, MYB, MYBPH, MYH7, NADSYN1, NFKB1, NUFIP1, NUP107, PERP, PLCL1, POLE3, PROS1, RASA2, RFC5, SPMAP2, TTR, YWHAZ

Column: 12967_2024_6051_MOESM13_ESM.xlsx-Sheet1-Unnamed_114
Genes (32): HSD17B2, IL18, KIF2A, KLK1, LDLR, MAFB, MAGEE1, MAP3K1, MAP3K20, MAP4K3, MAP6, MARCKS, MDH1, MFHAS1, MMP2, MNAT1, MRPS30, MYF6, MYO15A, MYOF, NAV2, NFKBIA, NUP153, NUP205, PHLDA3, POLE3, PPIA, PROZ, RBPMS, RNMT, STAM2, ZBTB17

Column: 12967_2024_6051_MOESM13_ESM.xlsx-Sheet1-Unnamed_115
Genes (32): ID2, IL18RAP, KLKB1, LCT, LIF, MALL, MAP4K2, MAPKAPK2, MARK4, MATN2, MCCC1, MCL1, MDH2, MGST3, MIF, MT2A, MTRF1, MYH1, MYOT, NAB2, NBL1, NEDD9, NLRC5, NUP205, NUPR1, PIDD1, POLG2, PPM1G, PRSS23, RGS4, RPA2, STRBP

Column: 12967_2024_6051_MOESM13_ESM.xlsx-Sheet1-Unnamed_116
Genes (32): IDH1, IL1B, KYNU, LDHA, LPAR1, MAP3K1, MAPK11, MATN3, MDH2, ME1, MID1, MINPP1, MSC, MT1E, MTF2, MTRR, MUC1, MYH11, NBL1, NCOR2, NEFH, NGB, NMI, ORC2, P4HA1, PITPNC1, POLR2H, PRDX3, RABIF, RND3, RPA3, SYCP1

Column: 12967_2024_6051_MOESM13_ESM.xlsx-Sheet1-Unnamed_117
Genes (31): IGF1, IL2, L3MBTL4, LDHC, LTA, MAP4K1, MAPK13, MCM7, ME1, METAP1, MID1IP1, MKRN1, MT2A, MTX2, MXD1, MYBL2, MYH2, NCOR2, NHERF1, NOD1, NOS1, ORC6, PAK1, PDAP1, PLK2, PPAT, PRDX4, RAC1, RRM2B, RUNX1, TALDO1

Column: 12967_2024_6051_MOESM13_ESM.xlsx-Sheet1-Unnamed_118
Genes (29): IGFBP1, IL27RA, LAMP2, LHPP, LY6E, MAP7, MAPK14, MEST, MGLL, MOCOS, MXI1, MYC, MYH10, MYH3, NDUFA1, NHERF1, NPHS1, NPY1R, NUP93, PA2G4, PDCD4, PDK1, PLK3, PPIF, PRPF31, RAPGEF3, RXRA, SAC3D1, TCP11

Column: 12967_2024_6051_MOESM13_ESM.xlsx-Sheet1-Unnamed_119
Genes (31): IGFBP4, IL2RA, LAP3, LHX9, LYN, MDK, MFAP5, MGST3, MIF, MMD, MOSPD1, MYH4, MYH9, MYO1C, NAMPT, NASP, NDUFA2, NMU, NPY4R, NRIP1, OAS2, PAICS, PDGFRB, PFKL, PLXNB2, PPP1R2, PRPS2, RGN, SCAF8, SDCBP, TEKT2

Column: 12967_2024_6051_MOESM13_ESM.xlsx-Sheet1-Unnamed_120
Genes (31): IL1R1, IL2RB, LCK, MARCO, MDH1, MGP, MIGA2, MIX23, MMP10, MMP2, MPP1, MYH7, MYO1E, NAGK, NDUFA3, NFAT5, NPY1R, NR4A2, NUCLEOLIN, NXT1, OAS3, PAN2, PEA15, PGK1, PMM1, PPT1, PSMA1, S100A1, SCHIP1, SEC61A1, TKTL1

Column: 12967_2024_6051_MOESM13_ESM.xlsx-Sheet1-Unnamed_121
Genes (32): COXFA4, IL2RG, IRF8, LCP2, MDH2, MEFV, MLYCD, MMP1, MMP11, MMP9, MRAP, MXI1, MYH8, MYO9B, NCAN, NCOA3, NDC80, NFE2L2, NR6A1, NRIP1, OASL, OLFM1, PCNA, PGM1, PLAT, POLH, PRKACA, PSMA2, S100A13, SCN8A, SF3A3, TLE4

Column: 12967_2024_6051_MOESM13_ESM.xlsx-Sheet1-Unnamed_122
Genes (32): IL4, ITIH1, LGALS3, ME1, MEP1A, MMP14, MMP9, MPZL1, MRPL15, MYH9, MYL4, NBN, NCK1, NCS1, NDRG1, NDUFA5, NEK2, NFIL3, NRIP2, NXT1, OGFR, OLFML3, PDS5B, PHGDH, PLCB2, POM121, PRKCD, PSMA4, SDC2, SERPINA1, SMAD5, TNNI3

Column: 12967_2024_6051_MOESM13_ESM.xlsx-Sheet1-Unnamed_123
Genes (31): IL4R, ITIH4, LGMN, ME2, MET, MMP2, MPZL2, MTARC2, MYL1, NARF, NCAPH2, NCK2, NDRG1, NDST1, NDUFA6, NFKB1, NOLC1, NTF3, OLFM1, OPN3, P2RY14, PHF5A, PIK3R3, PLPPR4, PPM1D, PRPF3, PSMA6, SERPINB2, SERPINE1, SNAPC4, TNP1

Column: 12967_2024_6051_MOESM13_ESM.xlsx-Sheet1-Unnamed_124
Genes (32): IL6, JUP, LIPA, MED24, MMP14, MMP3, MSN, MTCH2, MTMR10, MYL11, NCOA4, NDC80, NDST2, NDUFA7, NFIL3, NFKB2, NOTCH2, NSDHL, NUDT11, OPN3, OVOL2, PARP12, PITPNB, PLK1, PMAIP1, PPP1R15A, PSMA7, PSMC3, SERPINC1, SFMBT1, SNAPC5, TNP2

Column: 12967_2024_6051_MOESM13_ESM.xlsx-Sheet1-Unnamed_125
Genes (32): IL7, KARS1, LRP1, MERTK, MSR1, MSX1, MVD, MYCN, MYL2, MYLK, NDUFA8, NEDD4L, NEDD9, NEK7, NFKBIA, NFKBIZ, NSD2, NTHL1, OVOL2, OXT, P2RY2, PARP14, PLK1, PLK4, PPP2R5B, PRKAB1, PSMB2, PTPRD, SERPINE1, SIPA1L1, SRSF6, TOPBP1
